Source: Rummagene, which extracts columns of genes from supplementary tables. Genes are given as human symbols even where the study used another organism, and not in the table's order.

Genes (899): SPOCK2 RSBN1 TSHZ2 TRIM37 SLC7A6 DDX6 STMN3 MTR ADAM19 TNFRSF25 MYBL1 GSTK1 TTC19 CD3G GIMAP7 IMMP1L DUSP16 MPHOSPH9 NBEAL2 CD48 HERC4 CDK13 BIN3 CCL5 BCL2 MT-CYB TRADD CDKAL1 ELOVL6 TG THOC3 TNFAIP3 LAT CA5B CD99 RUNX3 DOCK10 AGFG2 ERAP1 MACF1 KLF13 FBXO21 LIG1 TRAK2 PRKDC CD82 XYLT1 TSPAN32 G3BP2 SGTB MICAL3 ABLIM1 DOK6 ZNF507 RPS6KA5 TSPAN5 PTPRA SENP7 ATP8B2 HERC6 OGT SLC25A42 HLA-B FYCO1 ZAP70 TM2D1 VWA8 CCND2 CUL4A STK17B BACH2 PLA2G12A RFTN1 PPP1R2 GTF3A CD3D PIP4K2A EIF4E3 ANKRD36B KMT2A PRRC2C ARHGAP35 ACVR2A SLFN5 TTC39B HNRNPLL FNBP1 SYTL1 RAB27A MT-ND6 CD247 HNRNPK PGAP1 ELOVL5 USP16 PHTF2 SRPK2 ATP11B ANXA6 SPATA13 PPP4R3B TOP6BL CCND3 AMMECR1 TPR NUP210 MFSD6 TENM1 MAP4K2 NIPAL3 OPRM1 SH3BP5 IFFO2 TMEM245 APOL3 GLCCI1 TRRAP KDM4C TRERF1 JAKMIP2 ISG20 ITPKB RPA3 DENND1C PTGDR PLCG1 ESR2 SP100 TARS3 DUOX1 FNTA TSPAN18 URI1 ZC3H12D SMG6 NBPF15 SLC16A7 SMYD2 WDR82 LEF1 NMRAL1 CCDC7 KAT6B SEC22C FGD3 ATOSA ZNF721 JADE2 RNGTT MPP7 SEPTIN7 SMYD3 ZNF292 MCF2L2 CUBN SCFD2 MAN1A2 EVL SEC13 LMBR1 RPLP1 HLA-C ARHGAP15 SFMBT1 SRSF10 RASSF3 SLC39A10 APOLD1 RAB3GAP2 KLHDC4 STK24 UMAD1 POLR2B MAL PLAC8 ZC3HAV1 BBIP1 RASA2 ATM RAP1GDS1 CD40LG ZSWIM5 ARHGEF3 ANTXR2 PPHLN1 CRY1 RALGAPA2 KMT2E CAST PPP2R5C STK10 CMTM8 ACSL5 REPS1 SFI1 SLCO3A1 AGO2 ZBTB25 OPTN KANSL1 MAP2K6 PFKP DZIP3 BICDL1 MPHOSPH8 ELK3 KCNA3 PRH1 ANK3 GALM L3MBTL3 ERP27 ATF7IP2 ZNF827 BTD TOX RPS6KA3 GMDS PTPN4 GBP2 SP140L RNF144A IRF1 CD5 ADARB1 FLT3LG UXS1 JADE1 NSD3 ATP2A3 PLPP1 PTPRCAP PIK3CD PTPRC MYH11 CD3E SUPT3H GCC2 CARD11 TGM1 GLIPR2 ATP2B4 JAKMIP1 DIAPH1 INTS6 ABCA5 ECHDC2 CAMKMT MT-ND2 VCF1 LDLRAP1 PAQR8 SH2D1A ITPR1 NAE1 SLC2A3 PGGHG RIPOR2 MT-ND4 SAMD12 CDC42SE1 TRAF1 SFXN1 GMCL1 TES POLR3E ARID4B XRCC5 EML2 FLNA SKAP1 LRIG1 DDX24 TGFBR3 ODF2L ANKRD28 GPHN USP9Y ACTR3 ARK2N ARB2A ST8SIA1 TNIP1 DIMT1 NLRC3 CALM1 DPP4 CLEC2D MECP2 ATP10A CD47 SLC39A8 CXCR5 RPS28 CFAP36 CD6 ARGLU1 COA1 MSN TAF3 B2M RCAN3 PPM1G EXOC2 ESYT2 CHD2 TNIK IL32 ARL4C GPRIN3 TXNIP BLTP1 CCNH STAT4 TPD52 ARHGAP25 ZNF831 ANO9 CENPK NOL4L GOLGA8A PPP1R16B RETREG1 RIC8B MCUB CDC42EP3 CD52 SIK3 LTB BRAF STIM1 UBASH3A ANKRD36 PPP2R2B LPXN TLE5 TASOR2 MYO1G MAST4 BTBD9 ZNF506 CDC42SE2 KLRG1 SLC14A1 SNRPA1 PCED1B ITGB1 ZC3H8 TTC39C ARL17A LCK ZNF544 TXK FAF1 DENND4A ZNF718 CGGBP1 RNF213 MYH9 RUNX2 PRKX UBE2D2 TSPAN14 IL21R FOXO1 SCMH1 PIEZO1 TBC1D10C LCP1 PRORP ABTB3 NUP88 TMEM131L CNOT6L SNRNP200 BIRC6 GZMA DNAJB14 RPL24 PCNX1 TNFRSF10A PRKCQ STN1 ITGA4 EZR IKZF3 LAX1 GATA3 CD28 BRD9 SNRK SASH3 KAT2B FOXJ3 HUWE1 RAB8B ANKRD12 PSMA5 ANKRD23 CRYBG1 CERS5 GTPBP8 DYNLT1 RPL13 ERAP2 ADGRE5 SARAF NCALD GLG1 AGBL5 OFD1 COL10A1 USP47 LLGL2 ERGIC2 TUT4 TMEM63A EVA1C FAAH2 UNC13D IL27RA BTN3A1 LINS1 TC2N VTI1A INKA2 MSH3 GIMAP5 MATR3 RNF125 DYM STK4 NLRC5 AKTIP SGCE RSF1 IKZF1 TBC1D19 TAFA1 PPP3CC FBXW7 USP3 CORO1A PTPN22 SUSD3 SAMD3 SLA2 GOLGA8B SP4 GBP3 SLC35H1 SYTL2 NOP58 C1RL OGA ULK4 SLAMF1 KLRB1 TMEM106B AGK CDC14A ZNF101 MT-CO3 IFT80 LRRC8C HDAC7 RASGRP1 NT5DC1 HECA SNTB2 PATJ PIK3IP1 CCSER2 TLK1 DGKE MT-ATP6 CEP85L MTERF4 RPS19 ANKRD44 EPB41 ACAT1 TMC6 SRPK1 R3HDM1 SOS1 ORC2 CD96 SMCHD1 ICOS CYFIP2 NMT2 SF3B3 AAK1 INPP4A RHOH RNF19A PARP8 OXCT1 DYRK1A LNPEP LFNG CYTH1 PCNX2 GRAP2 CHD3 DENND2D MT-ND1 KIF3B BTG1 CD226 IL7R MPZL3 ZCCHC7 TTC17 LPIN1 ATP1A1 SUB1 RAC2 ELMO2 STT3B ADD3 PBX4 VRK1 KIF21A R3HDM2 SULT2B1 ZNF335 SP140 ZFYVE28 MT-CO2 TMEM116 JAK1 PLCL2 TESPA1 STRADB RORA ANKRD11 INPP4B NOL7 SLAMF6 CC2D1B CYLD CASK RICTOR ARID5B CLYBL TMEM123 SATB1 XNDC1N BPTF IL2RA RASGRP2 YWHAZ DEF6 HLA-F USP20 PTPN7 CAMK2D MT-CO1 RNF34 CHIC1 MLLT6 TAF1D PCGF5 TRAF3IP3 RDH13 BUB3 ZNF207 MAP4K1 ANKIB1 SLF1 STK38 BHLHE40 NDUFAF2 LCLAT1 DGCR2 ENTPD4 ZDHHC20 CDK11A SELL DOCK9 TTC33 SPAG1 NCK2 NAP1L4 EXOSC3 KATNAL1 HINT1 PKP4 RNF38 USP34 TNFSF8 CXCR4 NEDD9 AKT3 TAGAP MDFIC FUT8 SERP1 CCDC69 ZBP1 SLC25A26 NIBAN1 KCNAB2 TRAF5 PITPNC1 NME7 ERN1 CERK STIM2 OSBPL8 APBA2 TMEM161B PPM1K LY75 MBD5 PARP15 PSIP1 PTPN1 GPBP1 TASP1 RBL2 THEMIS PHACTR2 ARHGEF18 DDHD1 CDC25B ARAP2 STRBP HELB PBXIP1 ARHGAP45 ALG6 PDE3B RESF1 SNTB1 SF1 ITGB3BP ZHX2 FRYL UBAC2 CSNK1G3 ZNF33B TMX4 GIMAP4 NHERF1 WDR33 ZRANB2 ACTN4 ERFL HACD3 BATF STK26 KLHL28 CBLB SVIL ANAPC16 CDC42 RNF43 TMEM181 SIRPG GRK6 DDB2 BCR PHC3 VPS13A TNFAIP8 PRKCA SMAP1 SLC44A2 MIER1 SUCLG2 SLC25A12 SEPTIN9 RNF157 PLEKHG3 ACAP1 SPTAN1 RBMS1 BIRC3 DENND1B NELL2 DIPK1A CRACR2A LY9 MTFR1 PIBF1 SEL1L3 NCOR1 MED17 SLFN12L UTY HLA-A WIPF1 CCDC88C ARFGEF1 RPLP0 PRKCB KIAA0586 ZNF83 SMAD3 SYNRG DGKH OXNAD1 BMAL1 MEAK7 TRANK1 CHIC2 MSI2 PACS1 MPRIP ARID1B KPNA5 FYN RPP38 MALT1 UST ZEB1 RPS21 FAM117A WNK1 TRDMT1 TAF15 YLPM1 SHISAL2A CD44 SH3KBP1 RASGRF2 HS3ST3B1 BCL11B CDR2 C21orf91 HLA-E CRBN KIAA0825 NFATC3 DGKA ORMDL1 ABCD2 CASP8 DLG1 ATR IARS1 CDC37L1 MT-ND3 PAM RAB11A RNF44 RPS2 TRAT1 PSTPIP1 MCOLN2 PRKD2 ANKRD49 GLMN SUN2 FBXL17 SEC22A ZNF708 CD69 ATP8A1 TMC8 PAG1 SKP1 FCMR PYHIN1 ARHGDIB SERINC5 MLLT3 SYNJ2 P2RY8 TRABD2A MYCBP2 CYTIP PURA GPR174 ADSS2 CDK17 CCM2 EPC1 MBNL1 AKNA ADSL LRBA SNED1 SLC38A1 CAPN2 RASAL3 ZBTB20 HIVEP2 RASA3 SUMF2 EML4 GNB5 C11orf65 ANKRD36C PRP4K PDCD4 BORCS5 SCML4 MAP3K4 ECE1 PCSK7 CCDC66 ASCC3 GPR183 EIF2S2 ZNF862 DDX5 NFKB1 TCF7 EEIG1 CHURC1 MAP4K4 ZNF44 SERGEF TAPBP TNRC6C IL2RG PLCB1 RABGAP1L ITGAL RALGAPA1 ITK C1orf56 GLS KLF12 SIDT1 PRKCH CHST12 SLC25A45 MDN1 NR3C2 SPEF2 MTMR8 RAPGEF6 IFT140 TGOLN2 ANGPT2 CD53 ETS1 GATAD2B CAMK4 STK17A EPHA4 SYNE2 ARHGEF1 HMOX2 SERBP1 FRY ADK PDE7A TMEM156 PPWD1 KIF2A NKTR JAK3 RAP1B ERO1A NUDT5 THEM4 LMTK2 CNST CLSTN1 MYL12A LIMD2 BTN3A2 BICRAL FAM107B PPP6R3 STAT5B PSMB9 SEPTIN6 XKR6 TCHP GBP5 SIGIRR NFATC2 GCH1 GRIP1 MAGED1 SLC7A6OS CLDND1 CERS4 RBL1 FUBP1 STK39 TNRC6B SNRPN CD2 PPP1R13B EMB RPL17 LEPROTL1 SEMA4D CASP6 EYS BIN2
Column: 41467_2025_62964_MOESM10_ESM.xlsx-Treg-gene

Genes (719): RAB3IP OGT GPBP1 CUL4A MLLT6 EVA1C SUB1 VWA8 CLK1 LNX2 ECE1 DTHD1 TASOR2 RAPGEF6 CELF2 GPRIN3 FOXJ3 TNRC6B PGGHG ABTB3 RFX7 EMB FYN CCM2 USP47 CD99 KCNAB2 MYO1G CD5 ANKRD28 GORASP2 ADAM19 HACD3 EML4 ZNF831 CCNH IL27RA CCDC91 PIP4K2A PRTFDC1 ANAPC16 PRKCZ CCR6 NEDD9 BCL2 ZNF507 SIK3 EXOC2 LAT KATNAL1 CD6 STK17B MAN1A2 RESF1 RSF1 ITGA6 MT-ND2 CLIC5 SEPTIN6 PPP1R2 BICDL1 BLTP1 CARNMT1 SAMD3 URI1 RORA KDM5B SP4 RPS2 PPP1R16B ZNF827 MT-CO3 RGS3 MFSD6 MT-ND5 NIPAL3 ATP10A FGD3 CD53 BLM RASA3 RPS6KA3 LCLAT1 ATOSA IL18R1 SLAMF1 ZNF346 INPP4B PBX4 VPS13A TPR TSPAN5 HDAC1 LRIG1 CDC42SE2 HIVEP2 TRPV2 UBE2D2 MSN IL23R DENND2D UBE2I CLYBL NBEAL2 SPOCK2 FRYL PPP2R5C JAKMIP1 GLS BCR TTC39C TMEM245 TNIP1 BACH2 MYH9 TSC22D1 GPHN PHTF2 IL32 AKT3 PPP4R3B ATP8B2 PTPN7 CDK13 ARAP2 PSPC1 SNRNP200 H2AZ2 ZNF718 DNAJC1 TRAPPC10 DGKH CD82 GATA3 ABCB1 FAS SLC25A42 KCNA3 ODF2L ZNF101 PRKD2 IL7R SEPTIN9 TMC8 DUSP16 PTPN4 THEM4 PAG1 PRKACB SLC14A1 SH2D3A SERBP1 NMT2 RHOH NKTR TBC1D31 SIGIRR BIRC6 EVL TBC1D19 ARID1B CNOT6L SLA2 PITPNC1 CAMK4 STK24 ZAP70 KIF5C PLCL2 RAB11FIP4 CPD UBE2V1 TRAF3IP3 SMAP1 INPP4A ABLIM1 EZR IL2RG BATF ABCA7 STIM1 ZNF600 UBR2 IKZF3 ETS1 ZEB1 ZBTB35 DPP4 SNTB2 PTK2B TMC6 LRBA SMARCA2 STK17A TRAF1 RPS17 AKTIP BCL11B SYNRG STK10 ICOS TSHZ1 KIF2A CAMK2D NHERF1 TOP6BL UTRN FYCO1 ARHGAP15 STAT5B ANKRD44 ATF7IP2 PPP1R13B SNTB1 PPP3CC MT-CO1 HELB MACF1 FBXW4 ELOVL6 GPR174 HUWE1 SLC38A1 ACSL6 RPL23A ZC3HAV1 LNPEP RABGAP1L SP140 OSBPL8 OPTN EPC1 ERAP2 ASH1L ACTN4 EPB41 PSD4 PHC3 ARL4C GALNT10 MPZL3 FOXO1 GMDS PSTPIP1 LPIN1 KAT6B IL12RB1 CDK17 NR3C2 MBNL1 PYHIN1 BIN2 POC1B ESYT2 ANK3 SYTL3 B2M RNF19A IFFO2 PTPRA MYL12B ANKRD36 TOX2 KLF13 GNB5 AAK1 TRAF5 SPN LIX1L PATJ NFATC2IP OXNAD1 OGA ARHGEF1 PPP6R3 NAA38 SFXN1 KAT2B SLC35D1 SOS1 RPS15A PTPRC NAP1L4 SF3B3 MRPS6 EEIG1 PSIP1 CEP85L CD44 SLC2A3 MT-CO2 PCSK7 ELK3 PIK3CD RASGRF2 HNRNPLL NCK2 ZBP1 ZC3H8 ANTXR2 GPD1L GNG2 GLG1 SNRK CAMKMT TTC39B STIM2 C21orf91 LEPROTL1 HLA-F SPATA13 SAMD12 RNF213 PIM1 CCND3 TCF7 TTC13 ERO1A EEF1G PPHLN1 PLCB1 DOCK9 PCNX2 MAP2K6 RNF157 SCML4 APOLD1 SLK KIF21B SMAD3 VPS13B EIF4E3 MPP7 TLK1 KLRB1 CD2 NOP58 TMEM131L ZNF652 TPD52 MCF2L2 DDX6 SFI1 RPS6KA5 ANKRD36B GRAP2 AFG2A DNAJB14 STMN3 IL21R KLF12 RBL2 RUNX3 FNBP1 SLFN12L CALM1 BIRC3 USP20 STAT4 PARP15 SH3KBP1 DGKE ALG6 RAB27A AGO2 DGKA RPSA APBA2 KDM4C PDCD4 ACAP1 STK38 MPRIP SMYD3 SYNE1 NLRC3 RALGAPA2 CUBN NPC1 CRYBG1 PTCD3 KPNA5 RASAL3 RANBP9 DOCK10 SLC44A2 CARD11 PSMB9 SLC16A7 CD3D SUCLG2 XYLT1 ITGAL LPXN RSU1 MSI2 SERINC5 BRD10 TC2N ATP2A3 MT-CYB PCED1B ERN1 TGOLN2 ACSL5 LINS1 CHD3 PRP4K DOK6 ST8SIA1 CCDC88C GCC2 PRPF38B ANKRD12 SPEF2 RBBP6 ASCC3 SEPTIN1 PFKP SIRPG ARID4B UMAD1 TANGO6 SLAMF6 IL18RAP SKAP1 CORO1A ARHGEF3 LLGL2 SLC4A10 MAPKAPK2 SYTL2 RAP1B ESR2 SLCO3A1 SCART1 ATF7IP TRERF1 CD28 ARFGEF1 HSH2D WDR20 PAM GRK6 CD47 PHF14 CD69 THEMIS MT-ND3 TMX4 GLIPR2 APOL3 RPS29 CD3G PACS1 LAX1 MTFR1 CD48 ITPKB CERS4 RBL1 CABIN1 CD247 CDC14A ZCCHC7 P2RY8 SARAF TAF15 RPL36 ATP8A1 DENND1C OXCT1 BCL2L1 FBXO34 PTPN22 KLRG1 CASD1 KMT2A CASK FAF1 GMCL1 RASA2 NUP210 MAP4K1 TMEM156 UTY NELL2 HEG1 TGFBR3 PPP2R2B HS3ST3B1 PRORP RASGRP1 RAC2 SKP1 SPTAN1 SYTL1 CCL5 TNFRSF10A WNK1 TRABD2A TAPBP NIBAN1 IKZF1 KIF21A CEP128 LCK PCNX1 FARS2 PLCG1 MAGED1 ADAMTS17 MT-ATP6 JAK3 GZMA NCALD RNF125 MYBL1 TTC19 SP100 PTGDR SCMH1 TMEM161B CRACR2A ARHGAP35 CCND2 PRKCH MATR3 STK39 BTBD9 ABHD17A MEAK7 LANCL1 SEPTIN7 ZNF430 BMAL1 PDE7A CDC42EP3 ZFYVE28 YPEL1 AKNA PTP4A2 FCMR STN1 LY9 ZSWIM5 SH2D3C FKBP11 ATP11B HLA-C HLA-B ITK GLCCI1 ANKRD36C CLEC2D CHD2 MLLT3 ANXA6 PTPN13 STK4 USP34 LEF1 EML2 ATP2B4 RAP1GDS1 TAF1 KCNQ5 SIDT1 JAK1 KMT2E MICAL3 UBASH3A RBMS1 DEF6 DDX50 ITGA4 SEL1L3 ADARB1 NMRAL1 TNFSF8 GLMN RAB11FIP3 RPRD2 TNIK CHST12 MYO1D TARS3 RPL38 RUNX2 CD3E PRKCQ RICTOR NFATC3 FBXW7 YARS1 HLA-A NLRC5 PCGF5 CD226 CCDC69 TSEN54 DZIP3 FAM120B RAB8B TBC1D10C FLT3LG ATAD1 YES1 ZNF506 FAM107B UNC13D NOL4L LSM14A MT-ND4 ABCA5 RRAS2 YWHAZ MTMR1 CD96 SUN2 TMEM181 KIAA0825 ADGRE5 XKR6 LCP1 ADD3 RALGAPA1 ARB2A KIF3B PARP8 RCAN3 TCF20 MBD5 SHISAL2A ELOVL5 UBE4A RFTN1 SH2D1A RNF38 SYNE2 CYTIP TENM1 LDLRAP1 APOBEC3G SLF1 BPTF DIPK1A ARID2 PRRC2C SATB1 CDC73 TES DIAPH1 GOLGA8B TNFAIP8 TAGAP NEK7 ZNF544 CD40LG PBXIP1 AMMECR1 ZHX2 RETREG1 ANO9 CAPN2 TAFA1 ATXN1 JADE1 TOX TNRC6C OPRM1 TESPA1 TRDMT1 RPL26 LIMD2 GATAD2A HERC4 GBP5 ERGIC2 BTN3A1 DENND1B PHACTR2 CASP8 CYFIP2 MDFIC PIEZO1 DYNLT1 ZBTB20 COLQ RIPOR2 STT3B SEMA4D DENND4A FUT8 LBH ACP6 CBLB FAM117A ADAM12 CSNK1G1 CCSER2 PRH1 TRAK2 HMOX2 SLFN5 USP9Y TRAT1 C12orf75 HNRNPU RNF144A MYL12A CERK MECP2 KANSL1 ATAD2 CCDC7 GOLGA8A FBXL17 JAKMIP2
Column: 41467_2025_62964_MOESM10_ESM.xlsx-MAIT-gene

Genes (371): GLS TPST2 ZNF394 SUPT6H DNM2 JAKMIP1 WDR37 CSNK1G1 ANK3 TAF1D STRN WNK1 C11orf65 DDX52 PATJ SMARCC1 ADAM19 NASP NUP210 EDRF1 RALGAPB MIA2 DHX36 TSPAN5 IARS1 OXNAD1 CRAMP1 CUL2 EIF4E3 SLAMF1 PCED1B PRKCH RPL10 SMG1 CD6 NOL10 TOX ORMDL1 INPP4B ZFYVE28 TRAPPC12 SH3BP5 LEF1 ITFG2 YAF2 NUB1 MAPK1 BAZ1A LCK ANTXR2 TSPAN3 ATXN7L1 NFATC3 MAP2K1 CD3G CCND3 MPHOSPH8 GPBP1 WIPF2 NVL CD28 KLF12 ANGEL2 ELL TYW1 SEL1L3 CLEC2D IL7R DYM IL32 TAFA1 ZAP70 AQR ATXN7 ULK4 PAK2 SLC7A6OS TNFAIP8 LRBA TRIM22 CNOT6 MFSD8 EML4 SLC38A1 SEMA4D DBNL PCNX1 CHST11 EMB NDUFV2 GBP5 ARHGAP15 KMT2D PDE7A ANKRD44 SLFN5 PPP2R3C PARP8 PBX4 MOB3A MAU2 DNAJC2 STK17A RORA PLCB1 NUDCD3 DDX18 TTC33 ITK EEF1A1 RASGRP1 WDR59 ATP2A3 LAT IFT25 ANKIB1 DGKA PIBF1 TOP2B USP3 RABGAP1L TBC1D10C STX17 R3HCC1L PYHIN1 VWA8 BICDL1 ITGA4 USP10 VIRMA MAN1C1 MACO1 SP140 R3HDM1 CUL3 CBFA2T2 KAT6B ACTB KDM5A USP25 COG5 GBF1 PIK3CB ACAP1 PRKCQ NLRC5 ZBTB40 SLC16A7 TRAT1 KCNQ5 CCL5 MYCBP2 PRKD2 ARPC1B RAB11A CARD11 TM2D1 PARP12 MDN1 ANKHD1 PRR14L CBFB PAM CASP8 CCDC88C EVL GPRIN3 UBASH3A TC2N RIPOR2 PPP6R2 RUNX3 CDC37 ST3GAL3 FAF1 RNF213 RICTOR TNFRSF10A PTPRC KIZ TG ZBED4 TNRC6B CLASP1 PNN ILRUN EMC3 PPP1R16B RBL2 BPTF PPP2R2B STK39 POLR2J3 SUZ12 B2M BCL2 ERICH1 MPPE1 ARHGEF3 MLLT3 DCP2 SH2D1A SNRPA1 ITPKB CD226 CASK CWF19L1 AKNA SETD2 PTPN4 ITGAL EEFSEC STT3B CNTRL HYCC2 TAF1 TMC8 ILF3 CDK13 CYFIP2 FERMT3 EPB41 AGTPBP1 TRIM37 CD2 MINK1 TAF15 DPP8 RESF1 DCAF5 RPTOR AAK1 TCHP HIRA MYO1G TMEM259 CEP192 TTC39C CNOT1 TRIM26 PPARD MYBL1 EPC1 SPAST SEPTIN6 SRSF4 TRIM14 IFI16 FOCAD TRAF3IP3 SPOCK2 MIER1 SMC3 FNTA ATP8A1 AP2B1 IRAK4 FYN BICRAL PIP4K2A RBM27 ARID1A ATG5 WDR33 GON4L FAM53B CD96 ERCC5 GPR174 S100PBP CBLB TNIK PDSS2 XPO6 EEIG2 STK10 TTC19 MBNL1 CD247 ATRX SYNE2 GPHN LEMD3 ADCY7 PPP4R3A CORO1A PLCL1 KLRG1 NCALD THEMIS SAMTOR PSME3IP1 PRP4K DTHD1 OTUD5 CASD1 CHURC1 NR3C2 PI4KA PTPN7 STAT4 SIDT1 USP36 IKZF3 SEC13 MSI2 FAM120B RASAL3 PRKCB KAT2B CARD8 DYRK1A DCAF10 URI1 ZFR RAB27A GCC2 ENSA SFI1 SLAMF6 RPS24 CD44 SAMD3 REPS1 MINDY2 GRAP2 ZNF780B ATXN1 UTRN DDHD1 NELL2 RALGAPA1 RHOH MCU BBX PARP9 ARAP2 NLRC3 TRAF1 SLFN12L NCOR1 RCAN3 G2E3 BTN2A1 CDC123 PRKCA PITPNC1 GPATCH8 EIF3H TXNIP SKAP1 CDC42SE2 RPAP2 SCML4 RIC8B SLTM LETMD1 ESR2 CDK5RAP2 HDAC4 CAMK4 UPF2 ZNF831 TANGO2 ETS1 BCL11B PSMA3 TUT4 IKZF1 ADGRE5 ST8SIA1
Column: 41467_2025_62964_MOESM10_ESM.xlsx-CD4_CD8-gene

Genes (934): LPXN DUOX1 ARRDC5 BIN2 BRWD1 ZNF507 ZNF346 ZNF544 TULP4 TES RASAL3 GZMH SLC16A6 C1orf21 GIMAP5 FBXO3 HLA-C TNKS PREX1 SIGIRR ANO9 WIPF1 CBLB TVP23C CD3E CDKL1 LDLRAP1 MSN LPCAT1 COA1 STK39 CD47 ARPC5L BTN3A2 NKG7 PRKACB RETREG3 CEP85L OPRM1 CD69 TAF1 SARAF MNAT1 AGO2 ARID1B MPHOSPH8 GOLGA8B ADSS2 NDUFAF2 KRI1 UBASH3A PRRC2C SAMD3 SNRPA1 MT-ND2 SPON2 STN1 B2M MAPKAPK2 FCMR CDK13 ZNF430 CALM1 ATAD2B RAB11FIP3 SOS1 TNRC6C USP34 KCNA3 EMB PRORP SPATA13 TBC1D10C PTPN4 CERS4 MDFIC KHDC4 TAPBP HHAT RGS3 SLC14A1 MCTP2 SUB1 GPRIN3 LAG3 IL2RB ZNF506 PRKAA1 ARPC2 PPP1R16B HLCS ATP2B4 ZFYVE28 BCR IL2RG VTI1A NMRAL1 LCP2 BICD1 HIP1 CEP57 LSM14A KIAA1671 METTL16 TAF15 NEDD1 ZBTB38 HDAC1 HELB PZP CD8B ZBTB7A AOAH ARHGEF1 SRPK1 RAB27A YWHAZ EML4 SLC25A42 ICOS PACS1 CRTAM THEMIS JAK1 PCGF5 RPS6KA3 PDE7A IGF2R CCDC138 SERINC1 NBEAL2 MIA2 CCDC88C TLK1 STAG1 MAP4 PTP4A2 PBX4 ARFGEF1 KAT7 STK4 AKTIP ACTN4 FUT8 SEL1L3 BMAL1 NIBAN1 NEDD9 COG5 PRTFDC1 BCL11B OXCT1 SRPK2 HLA-F FBXL17 HUWE1 IL21R STK17A ZNF207 DZIP3 TRAF1 MATK CASK MT-CO1 EPC1 C2CD3 ZNF827 PPP2R5E RNF213 DDB2 GBP2 IQGAP2 IMMP1L CLDND1 COTL1 CSNK1G3 TGFBR3 TSC22D1 KLF12 SNTB2 PFKP GZMK RNF125 CRYBG1 OPTN PCNX1 CCND3 OFD1 RPAP2 TNFAIP8 MSI2 KAT2B IL32 TMC8 FYCO1 SH2D3C PPP2R5A UBAC2 TNIK SLK NOP58 NCALD TNRC6B TRAT1 ATP2A3 ADAT1 STK10 SPAG1 FBXW4 BBX NUCB2 MAP4K1 RBMS1 AMMECR1 DENND1B TTC17 LNPEP GMCL1 LRBA KMT2E MT-ND4 G3BP2 STYK1 ATF7IP ISG20 CHIC2 SYNRG CARD11 TTC39C MTFR1 ACTR3 INPP4B CCL5 FRYL BATF SMAP1 CD48 SLFN12L CD247 UBE2D2 SGCE AGTPBP1 GNAS N4BP1 CCDC69 ENTPD4 DIPK1A ZNF276 STRBP DTHD1 UBE2D3 NELL2 EXOC2 CMC1 CORO2A CDK5RAP2 ORC2 CAMKMT STK38 CUL3 HS3ST3B1 EML2 KANSL1 MBP SYTL1 CCSER2 HERPUD2 ZC4H2 TOP6BL KCNAB2 TSPAN5 UMAD1 SKA2 TSPAN32 HELLS UBE2N CLASP1 P2RY10 RAC2 TBPL1 ABCA7 NCOR1 NOL4L PPP2R2B SCML4 RASA3 PDCD4 DENND2D ECE1 IDS PRKD2 ASCC3 CLEC2D RPRD2 CASP3 RAP1B ZNF718 PATL2 A2M ANKRD23 PATJ CXCR5 CCDC7 SGTB ATF7IP2 ERAP2 RBM39 DEF6 ANKRD11 FAF1 TARS3 SLC30A7 CDC73 PCID2 VRK1 ASH1L STARD9 SMARCA2 RNGTT ESR2 KLRC4 TMEM131L SLFN5 MSL2 CAPN2 ANKRD36C BRAF TC2N GPR174 TNFRSF10A RPS6 PAFAH2 BUB3 RNF38 DENND4A ABCA5 MLLT6 ARID5B ZC3HAV1 OGA ASXL1 MED27 ARL4C NSD2 GBP5 PSMB9 RABGAP1L HLA-A ANKIB1 SUCLG2 NKTR LCP1 VPS13B SYNE2 RAP1GDS1 TAP2 STT3B SCAI GMDS ZNF335 SP4 MACF1 TENM1 KLHL20 INTS6 TSEN54 DNAJB14 PTPRA ERN1 ARID2 DYRK1A GLG1 PLEKHG1 SERGEF CD96 TTC13 KLRK1 ANXA6 VPS26A TPGS2 PI4K2B LIMD2 CLIP4 ADD3 ESYT2 ADARB1 SP140 ADAM19 ANKRD28 RORA XKR6 RC3H2 PPM1K XPO1 KMT2A NUP153 DENND1C ADD1 TOX2 YES1 EXOSC9 SHISAL2A CYTH1 EED EZR STIM2 PRKCH RFX7 GNB5 SPOCK2 MARK3 KIF21B ARL17A ELOVL6 APOBEC3G PSMA5 PIK3CD SMG6 MPZL3 ZFR ZNF101 JAK3 SMARCE1 ZFP90 CERS5 ZMYND11 MYL12A AATF LSP1 PITPNC1 NAP1L4 NUP210 ITGAE KLRD1 HIVEP2 KLF13 CEP120 EPB41 NHERF1 PLCG1 ABLIM1 EDARADD FAM120B CASP8 CRACR2A KIAA0825 IKZF1 TIGIT KCNQ5 B4GALT5 CENPK SYNE1 STAMBPL1 RASGRF2 SLC4A4 USP20 URI1 UHRF2 SNRNP200 BIRC6 SEPTIN9 UBR1 GBP3 FYN RHOH SLC38A1 UHRF1 RSU1 JAKMIP1 R3HDM2 ARHGEF9 ANKRD44 APBB1IP SLC44A2 MAPK1 UTRN GLIPR2 CNN2 DDX60 AKNA TGOLN2 ANK3 FNBP1 SYTL2 TRAF5 RBL2 PPP1R12A PTPRC RINT1 CD28 BTN3A1 TRPV2 XRN1 PREP ATOSA ITK RBM34 CHURC1 ZAP70 CUL4A ADAMTS17 STK26 PPM1B RESF1 WDR33 SLA2 KAT6B FAM117A RBM33 MLLT3 TMEM161B DNAI3 ATG5 PIP4K2A SIRPG CCDC91 CCM2 MAGED1 USP25 STK17B UTY EZH2 L3MBTL3 CWF19L2 ECHDC2 TSEN15 APOBEC3D MIER1 CEMIP2 OGT ALG6 RASA2 TCF7 PAFAH1B1 KAT6A ARHGAP30 MAN2A1 NME7 TBCD EIF4E3 PCM1 PYHIN1 RUNX3 ST8SIA4 ZNF567 PDGFD TNIP1 GIMAP7 CD5 LEPROTL1 ARPC1A ZBP1 RALY BICRAL APBA2 PBXIP1 CHIC1 CHST12 KDM4C EOMES RBL1 DYM HNRNPLL TNIP3 PSTPIP1 ABCB1 SYTL3 MYCBP2 TOP2B TMCO1 GPBP1 DGKH ARHGDIB ZNF600 GALNT10 SEMA4D PRIM2 FMR1 ZNF831 NFAT5 CEP128 ATP8A1 NIPAL3 JADE1 C21orf91 HLA-B SP100 TASOR2 NINJ2 HLA-E NLRC3 KIF21A MYL12B HERC4 GRK6 FIP1L1 ATR RNF44 SMAD3 SPTAN1 NMT2 LAT NAP1L1 RFFL PHTF2 USP28 IRF1 UBE3C MON2 STAT4 KLRG1 SETD2 DGKZ ANKRD36 GATAD2B MTR TUT4 PPP6R3 NAA50 ATP8B2 C19orf12 LRCH3 UNC13D KIF2A EMSY USP47 SEPTIN7 PCNX2 KIF3B HNRNPH1 HMOX2 RNF19A ANKRD12 CNOT4 SCAPER XYLT1 PILRB USP9Y CD6 CDC42EP3 PCED1B MAN1A2 TMEM156 NCOA2 IFI16 ATRX ETS1 TMEM116 MECP2 SSBP4 TRAF3IP3 NFATC3 LMTK2 MYBL1 CCND2 PTGDR SLC20A1 ARID4B TPR BTBD9 RASSF5 GLS SH3KBP1 CARNMT1 NEK7 CNOT6L CDK6 FBXW7 DOCK9 DOK6 PIBF1 DNAJC1 CAMK2D GTF2E2 DGKE STAU1 UBR2 ATP11B PPHLN1 RALGAPA1 FGD3 LINS1 RFTN1 ZEB1 GLCCI1 RAB11A ATG16L1 TBL1XR1 FYB1 PSD4 SNTB1 CHD2 ARHGAP25 PPP3CC CRADD PGGHG CDYL2 TESPA1 ACAP1 ZDHHC13 ITGAL PLCXD2 SUPT3H PRPF38B ITPKB FCRL6 DPP4 SLAMF7 LCK RSF1 SMYD3 GPATCH8 SLAMF6 CEP78 ZZEF1 ADGRG5 INPP4A SASH3 ITCH ITGA4 PPP5C NCK2 CAMK4 RALGAPA2 RETREG1 RPP38 TMX4 ELOVL5 BICDL1 ZBTB25 PTPN22 CDC14A YARS1 ARHGAP35 EVL TAF3 SPEF2 ADNP CEP250 PRKCZ CCL4 MYH9 ZNF107 SIDT1 NIPBL DIAPH1 RALGAPB TPD52 CD2 SKAP1 MFSD6 MBNL1 CDC42SE2 GRAP2 RGS9 IL7R RAP1A LANCL1 ZDHHC20 SLC2A3 SLC16A7 EVA1C CDRT4 NIN GNG2 NELFCD GATAD2A AK3 SMCHD1 CDKAL1 ARSG PSPC1 ARAP2 LY9 BLTP1 MPHOSPH9 SAR1A RCAN3 RAB8B BCL2 GPR68 INTS7 STAT5B BTG1 NLRC5 CD3D CAMK2G SEPTIN6 PCSK7 ARB2A PARP15 AAK1 NCK1 OXNAD1 PHACTR2 CABIN1 CYFIP2 PAG1 PXN TAFA1 RIPOR2 STIM1 QTMAN CD3G SLC25A12 PPP1R13B TOX JAKMIP2 TBC1D19 HMGB1 ZSWIM5 DDX50 PRH1 SEPTIN1 MEAK7 RNF157 AKT3 PRKCB KLHDC4 LBH ZHX2 SENP7 MBD5 AQR SLAMF1 SLFN13 STMN3 ODF2L ZBTB20 MYO1G MATR3 CD8A TAP1 PRKCQ MCOLN2 ABCD2 TRAPPC10 RASGRP1 PHC3 PPP2R5C LLGL2 GZMA DDX6 MCUB ERP27 DGKA CD53 FHIP2A CD99 IL27RA MARK4 LPIN1 FAM169A NPC1 ACSL5 BPTF P2RY8 TRERF1 CD44 FAM107B EEIG1 DBF4 SFXN1 ARHGEF3 CCDC186 G2E3 ATAD2 PTPRK PURA ANKRD36B ZNF292 PAM TBC1D31 GYG1 VPS13A CD244 MCPH1 TSHZ1 ZCCHC7 CYLD VWA8 LCLAT1 DYNLT1 SNRK SDHA CORO1A ARHGAP15 CYTIP ADGRE5 HSH2D LY75 ZNF652 SENP1 RAPGEF6 PTPN7 POC1B CD226 WNK1 SLF1 AP2B1 DIP2A TTC39B TGFBR2 TMEM181 NFATC2 YPEL1 SH2D1A PARN IKZF3 BCAS4 ATXN1 ST8SIA1 TMC6 ABHD17A NGLY1 CDK17 KATNAL1 CHD3 PRR5L MPP7 C12orf75 RICTOR CFLAR SUN2 SFI1 RRAS2 LAX1 GATA3 FOXO1 PLCB1 SIK3 GPD1L AAGAB PARP8
Column: 41467_2025_62964_MOESM10_ESM.xlsx-CD8-gene

Genes (649): ANKRD11 GRAP2 CASP8 SFMBT2 SLC14A1 CAMK4 CDK17 MPHOSPH9 SLC16A6 PRR5L FYN GZMA INTS6 ESR2 NEDD9 SKA2 ABCB1 IL27RA TRPV2 ABLIM1 CHIC1 SLC16A7 LYST IL12RB1 STIM2 RORB TAP1 MSN HELLS GALNT10 EIF4E3 NCALD SH2D1B TPD52 ARAP2 MYO1F ZNRF1 TRAPPC2 SH2D3C CCL4 EPB41 ASCC3 CD2 GPM6A UBAC2 MBP FLNA SLA CYTH1 ISG20 DAPK2 NLRC3 SACM1L LITAF ZHX2 ARID5B TGOLN2 IKZF2 KLF13 CEMIP2 NFATC2 IQGAP2 CCND3 STK17B ARSG KANSL1 SOS1 FBXL17 CD47 CFLAR OPRM1 SPAG1 HIPK2 KATNAL1 KLHDC4 RAC2 RASGEF1A TRAPPC10 MTFR1 CORO1A SH3KBP1 DENND1B KLF12 AUH TASOR2 EML4 PCSK7 AMMECR1 MAPKAPK2 EYA3 PTPN4 FBXW7 HSH2D OFD1 GMDS STK17A TMC6 RBL1 OSBPL5 ITGAD PYHIN1 KIF21B RASSF5 SEL1L3 STAU2 PAM MSI2 RAPGEF6 SASH3 CDC42SE1 PTPRC CCSER2 KIFAP3 S100PBP CMC1 ZDHHC13 RPRD2 ID2 MLLT3 GRK6 RASA3 NKG7 KCNQ5 IKBKE RHOH AXIN1 SIGIRR ARHGEF3 KAT6A AMPH GIMAP5 TSEN54 FGD3 MLLT6 SURF4 IFI16 ABHD17A OPTN HIVEP3 PHACTR2 NFAT5 TRAT1 NEK7 DENND2D PPP2R5E GLCCI1 CDC42SE2 CAMKMT OXCT1 LCP2 ARHGAP15 TRAF3IP3 FUT8 INPP4A STK4 SYTL3 CD226 PPP3CC CAPN2 ABHD17B RNF38 MFSD6 SSBP3 RNF220 CCND2 PPP1R16B ANXA6 USP28 CD53 SPOCK2 BIRC6 FCRL6 RNF125 EVL SNTB2 TMEM181 RAP1GDS1 KMT2A KLRC1 MT-CO2 TNRC6B RPS19 ADARB1 INPP4B NOL4L LPIN1 AOAH RSU1 MAPK1 ZC3HAV1 DOCK10 JAKMIP2 PRKCZ GLG1 NCR1 TAFA1 SLAMF7 PHLPP1 DTHD1 ASH1L PSD4 ZNF292 SLFN12L TMC8 PDGFD MYL12A PRRC2C SETBP1 XRN1 AGTPBP1 SYTL2 PIP4K2A BARD1 DOK6 RIPOR2 BATF CCDC88C ATOSA MT-ND4 SLC25A20 SLA2 TOGARAM2 ADGRG1 KIAA1671 GBF1 KAT2B EFNA5 TNIK CHST11 NCOA2 ITPKB CRYBG1 MYO1G RAB29 SYNRG GPRIN3 ATG16L1 GBP5 MAN1A2 STIM1 NFATC3 RORA CST7 KLRC2 DGKH PTGDR EZH2 RESF1 PLAC8 STAT4 ZCCHC7 PPP1R13B TGFBR3 HS3ST3B1 SP4 F2R LCP1 CYTIP PPP2R5A ARHGAP30 ATXN1 PTPRCAP ARB2A HLA-F LCK PACS1 RASAL3 PRSS23 R3HDM1 KLHL4 ATF7IP2 RFFL IKZF3 ITGA4 BICDL1 IL7R TBC1D31 SFXN1 RICTOR RBL2 SUB1 FAM117A PCM1 CRTAM GOLGA8B KLRD1 RUNX3 JAZF1 DIMT1 MT-ND3 THEMIS ABCD2 ARHGDIB CBLB RFTN1 LPCAT1 GRIK4 PREP P2RY10 TENM1 TTC39B PARP8 PCNX2 ZBP1 GATAD2B XKR6 PZP TAF15 GCH1 SKAP1 NLRC5 SIDT1 PPP2R2B PITPNC1 HLA-E FRYL ARHGAP25 COA1 GPR174 ETS1 PSMB9 EVA1C TMEM161B BIN2 NOP58 UBASH3B RFX3 NUP210 CNOT6L ZEB1 SMARCA2 RASSF1 MBNL1 GLMN ZBTB20 TOX2 SMAD3 SAMD3 TES STK39 RAP1GAP2 RASA2 SYTL1 AAK1 SFI1 YES1 DOCK9 YWHAZ TRAF1 GFOD1 PLCB1 SAMD9 DGKD ZNF544 RPS6KA3 PTPN22 CDC42EP3 IL21R LLGL2 GBP2 CD244 DIP2A ZNF827 MIA2 TRERF1 MBD5 ZFYVE28 ADCY9 LINGO2 R3HDM2 TSPAN14 BMAL1 ATP8A1 SUN2 KLRK1 TG GNG2 XYLT1 KLRC3 RAP1B ANKRD44 ARPC5L CERS4 MYBL1 CASP3 TOX MCOLN2 BTN3A2 SPATA13 TAP2 CTSW CD52 OGT RRAS2 PPP6R1 TMEM135 TMEM156 TTC13 FBXW4 GNLY MICAL3 SPON2 ENSA RABGAP1L ZNF385D MT-ND4L MAGED1 SLAMF6 SPN VPS13A STRN AKNA ACSL5 CHIC2 STK10 PLCXD2 EOMES NHERF1 SH2D1A GZMB CEP78 ADSS2 TPR CENPK ARL4C SNTB1 RGS3 CLEC2D SP100 PRKCB PPP2R5C ARID4B P2RY8 CEP85L SSBP4 LILRB1 B4GALT5 HLA-C CD96 CX3CR1 TAPBP UBASH3A PDE7A PATL2 KIF21A PRKACB TPM4 BBX ANGPT2 NIPAL3 A2M CHD3 MT-CO3 PRKCH PIK3CD PRKCQ KLRG1 CD247 ZNF276 STEAP1B SLC20A1 CALR RNF213 B2M LCLAT1 EML2 BTN3A1 DBF4 URI1 CCL5 GIMAP7 NCOR1 TNRC6C SLC44A2 ELK3 GLS SYNE2 BCL2 ADAM22 ELOVL5 TRAF5 CARD11 BCAS4 ACTN4 PREX1 ZNF831 NUCB2 KCNAB2 ITGAL JAKMIP1 CD3D SNRK ITGB1 SUCLG2 ITCH SLC38A1 RNF19A PILRB GPHN TSPAN32 IKZF1 NCOA1 PRF1 DNAJC1 PSTPIP1 SEPTIN7 TPST2 GBP3 TMEM131L FCMR CARNMT1 CAMK2D SLFN13 CD8A ZNF101 CRACR2A IFNG LPXN YARS1 IL2RB CPT1A KLRC4 RNF168 HLA-A TTC38 RASGRP1 VAV3 RNF157 PCNX1 FAM107B SP140 APBA2 DIAPH1 VWA8 ZNF107 ADGRE5 APOBEC3G ACAP1 RBM20 SLC25A42 HERC4 C1orf21 SPTAN1 BCR SLFN5 DZIP3 TTC39C CELF2 DENND1C ZAP70 AK3 IL32 CD48 HEG1 HELB TSPAN5 ADAMTS6 CPD SYNE1 SEMA4D GAB3 RSF1 FCRL3 ATP2B4 HIVEP2 TBX21 ATP11B SH2D2A CD3G LRBA PDCD4 GSDMB ZDHHC20 ZNF600 IGF2R LY9 OXNAD1 MAP4K1 TBC1D19 DNAJB14 C12orf75 IFT80 RAB27A MCTP2 SCML4 HIP1 ADD3 CD6 ODF2L IPCEF1 CYFIP2 UMAD1 CD3E BCL11B GYG1 GK5 TNFAIP8 ERAP2 ATP2A3 NBEAL2 RAPGEF1 GSE1 YPEL1 STAT5B MT-CO1 ITK CHST12 SIK3 PCED1B ATR RNGTT SMYD3 ADGRG5 HLA-B DGKZ PRKD2 FYCO1 UTRN LNPEP MYH9 NPC1 ITGAE GZMH PARP15 APOBEC3D MT-CYB PTPN7 ADAMTS17 CCDC69 SLC4A4 TBC1D10C SRPK2 MARK4 JAK3 KIF2A LAX1 TC2N PTPRA PXN MACF1 ARHGEF1 IL2RG UCK2 EMB IRF1 C21orf91 ALG6 CLNK RAB8B
Column: 41467_2025_62964_MOESM10_ESM.xlsx-NK_CD8-gene

Genes (880): SPN NLRC3 IL12RB1 KPNA5 KCNAB2 BACH2 NME8 SLC25A42 HIPK2 KIZ TOP2B EIF4E3 ARHGEF9 SLFN5 RETREG3 CCDC186 FCMR AXIN1 ZHX2 SNTB1 GNPTAB MBP KMT2E RAB8B XBP1 YES1 PATL2 NCOA2 FOXJ3 OXCT1 LIN52 PPP2R5A UNC13D TSPAN14 NUP210 POLR2B CAPN2 MLC1 MTBP BMAL1 FAF1 ANKIB1 PSIP1 PLCB1 PATJ PITPNM2 YARS1 BATF SLAMF6 RASA3 RBL2 LSP1 XYLT1 NFATC3 SIRT2 SUSD1 NEDD9 LY9 MCTP2 TTC13 CD244 KLF12 ESR2 SNTB2 CDKL1 MINDY3 ITK OXNAD1 ABLIM1 SLC15A4 TLE4 PIM1 C1orf56 SMARCE1 MAN1A2 RAP1B POC1B YPEL1 ZNF718 RPL28 ITGB1 BICDL1 AGPAT4 PPIB AK9 RSF1 MAGED1 CYTH1 GK5 ANKRD36 NLRC5 GPATCH8 ZEB1 EML2 BTN3A2 ADGRG5 ZNF800 KLHDC4 HLCS HYCC2 NHERF1 OPTN INPP5D ZNF831 PRSS23 AGTPBP1 POLR1C GLG1 FRYL GPR174 CD96 UTRN ARID4B ARHGAP30 C12orf75 SLFN12L ERVK3-1 MT-CYB TBC1D19 LBR TPD52 GATAD2B TMEM71 PLEKHG3 ABHD17B MBNL1 OGA MT-ATP6 ANKRD44 ERAP1 CDKAL1 SLC44A2 RASAL3 TUT4 SLAMF7 RNF169 LINGO2 CTC1 RAB27A ZBTB16 TASP1 ZMYND11 PAM GZMA CLEC2D SYNE1 MIA2 SGCE DDHD1 DIPK1A APBA2 USP34 RICTOR RPS15A SYNJ2 NFAT5 CD38 LCP1 KLRC3 PDGFD RDH13 LIMD2 ZNF207 TMC6 NCOR1 PSMB9 SSBP3 TAF1B PXN KLRC2 ITGB2 KLF2 DDX60 CERS4 APMAP ST8SIA6 RPL41 GRIK4 STIM2 ARID5B RNF19A ATP11B IL2RG CBLB SCAI CNOT6L PPP1R13B EPB41 CDC42EP3 ADSS2 GRK6 MSI2 DIAPH1 RPAP2 MT-CO2 CYTIP BCR KATNAL1 MT-ND1 PPP2R5E CELF2 AEBP2 ERAP2 SNRK RPS3 SH2D1B AMMECR1 BIN2 PAXX PPP3CC KLF13 PSPC1 USP20 RNF115 SEPTIN7 GPR65 TBC1D31 CNOT4 ELOVL5 SAMD9 XKR6 PDE7A VPS37B MAP4K5 FAM117A SYNRG HACD3 PTGER2 HIVEP3 ASCC3 MT-ND4L PLCXD2 DGKD ZNF148 ZNF737 RPS3A SF3B3 IL18RAP NOL4L KIFAP3 SAR1A MCPH1 ARFGEF1 KIF21B SH2D2A MYBL1 TMCO1 KLRB1 B2M STK26 CDK17 BRD10 FCRL3 SLC2A3 HDAC1 GPR141 UST FUBP1 PTPN7 GLIPR2 YWHAZ USP28 SLC35A3 LEMD3 TRIM33 TMEM161B ABI3 JAKMIP2 LIG1 IL21R SPON2 TSPAN32 CD2 ADGRE5 ERBIN PTPN12 ODF2L INTS6 GZMH CDC42SE1 CAPN15 RNF4 HS3ST3B1 CYB5B ELOVL6 ZNF506 CRADD ETS1 PARP15 TNIK RASGRP1 ARSG MYL12A ARPC2 GP6 CCL3 BTN3A1 PTP4A2 CDC42SE2 GMDS FBXW7 SHFL CAMK2D IFNAR2 PRKCQ COA1 JAZF1 TFDP2 MTMR12 SCML4 MFSD6 GBP5 RASGRP2 PAFAH2 UBR1 TMEM135 GCH1 SLFN13 ITCH CAST HERC6 SHISAL2A KLRG1 HLA-F NKG7 SRPK1 AGK CHIC1 HDAC7 SLC25A12 PNKP ERMP1 GNLY C1orf21 HELZ ZNF385D DCAF5 OPRM1 COLQ IRF1 SP100 TLE5 VPS26A RRAS2 HLA-A PPIL2 CARNMT1 SLC39A10 TBX21 RPS27A SKAP1 TAGAP YAF2 DLST ZNF266 CEP78 CCND2 PPP5C DNM2 RNPEPL1 KAT6B RASSF1 PPM1B RALGAPA1 HELB PTPRA ZNF808 CDK5RAP2 ADAM8 LITAF TCF25 SRSF9 CHD3 IQGAP2 TSPOAP1 TNFAIP8 ID2 RORA HLA-E LCLAT1 ZBP1 ADGRG1 FGR PRRC2C RNF213 AOAH PARP8 ZNF507 GSE1 UBR2 SAMD3 RIN3 MT-ND6 ATM PPP2R5C ATP8A1 PTPN22 SLA2 RPL13A RNF44 CCDC88C HLA-B EVL ATP2B4 ELF4 OTUD7B LRBA MEX3C LRCH3 ACTR3 RFTN1 RPL3 CALM1 LMAN2 CD247 MT-ND4 BUB3 CPT1A ELK3 PSD4 SLC38A1 HDAC4 RNF43 RASSF5 PTPN4 VPS13A ARAP2 CD300A RAB27B LY75 SETBP1 LAT CCSER2 ZFYVE28 GZMM ARL4C CHST12 RGS9 DENND6A BCL2 ZAP70 ERP27 PIK3R5 PSMA5 CD226 MPHOSPH9 NAP1L4 IVNS1ABP GLMN PCED1B TGFBR3 JAK1 MYO1G URI1 PPP1R12A TTC39B FCRL6 IDS SEPTIN6 VPS26B C11orf65 HIRA CTBP2 ITGA4 SERBP1 FAM3C AK3 CYRIB SP4 ITPKB IL12RB2 TSEN54 KLRK1 SSBP4 ABCB1 KLRC4 DOK6 ABI1 MLLT6 GIMAP7 PPP1R16B SLC16A7 PNN FBXW5 UHMK1 PPP2R2B C19orf12 PCSK7 GRAP2 ZNF600 EFHD2 NCOA1 ZNF708 CLEC2B BCL11B RUNX3 TRAF3IP3 MAP2K2 L3MBTL3 STARD9 POFUT4 DTHD1 ZNF626 USP47 RAB11FIP1 PYHIN1 PPM1L KIF21A CAMKMT ITGAL CENPK SH2D3C SIK3 CD53 SIGIRR DENND1C CEP57 DHRS7 KANSL1 ABCA5 ZNF81 ZNF44 NOTCH1 TMEM181 TENM1 NUP153 NFATC2 SYTL1 PTPRCAP DIP2A PLCL2 PLEKHA1 GNG2 CX3CR1 SMYD3 CPD SIDT1 MYO1F SLC4A4 PCNX4 CCL5 ECE1 STK10 JADE1 ZCCHC7 C11orf21 TRIM52 USP9Y BLM TAF15 HEG1 SPTAN1 EMB RPS2 IGFBP7 TNRC6B CEMIP2 ARHGEF1 CD69 PITPNC1 SEPTIN9 NPC1 SLC5A3 ZC3HAV1 FAM107B TPM4 ARK2C TXK INPP4A PPP3CA ACTN4 HELLS TRPV2 PCNX1 RAB29 DEF6 TAP1 GATAD2A BTG1 SMAP1 SACM1L CST7 TRAPPC2 EZH2 PRKACB MT-ND3 SFI1 RNF34 DECR1 PRKCB KAT2B CD6 ABHD17A BNC2 BCL2L1 ZNF595 AKT3 HSH2D MT-ND5 PPP6R3 CCL4 RHOH DIDO1 ARL17A TTC38 SYTL2 CEP85L SCLT1 LPGAT1 TRAPPC10 ADCY9 CEP250 MYOM2 MICU2 VAV3 NMRAL1 TMEM131L RABGAP1L STK39 TRAF5 MAPK1 ARPC5L ATP10A CASP3 IL27RA RAP1GAP2 RPS6 ZNF544 FAM169A LDB2 ADNP CIMAP2 SLCO4C1 TPST2 FNDC3B MACF1 CCND3 LAX1 STIM1 SCFD2 CHIC2 MYH9 RAP1GDS1 RPL26 RIPOR2 MPP7 CFLAR ISG20 RPS14 SP140 MT-CO3 MT-CO1 NMUR1 LMTK2 PLCG1 MECP2 SLC14A1 ZNF827 LNPEP TXNIP ADD3 MIB2 TMEM156 MLLT3 VCL DNAJC1 TGFBR1 EPS15L1 PLAC8 RNGTT ZFPM1 MED15 SLC20A1 SPCS3 BZW1 FLNA SRPK2 TAFA1 NCALD IFITM1 MAPRE2 TAPBP TMC8 SLC10A7 SH3BP5 COMMD7 ZBTB44 HLA-C DNAJB14 NARF AAK1 DGKZ ARHGEF3 TARS3 GOLGA8B TESPA1 TRERF1 DUOX1 TES GALNT10 OSBPL5 LGR6 PPM1G CDYL BIRC6 CUL3 B4GALT5 PRKD2 SYNE2 FKBP11 ATP2A3 CRACR2A MATK TIA1 ADD1 PTGDR CD48 MT-ATP8 GLCCI1 KDM4C STAU2 LCK STAT4 APOL6 HERPUD2 CTSC WIPI1 BPTF STK17A PRPF38B HMOX2 ELMO2 ANKRD23 EHMT1 PRF1 TBC1D10C MNAT1 DOCK10 HMGN4 EMP3 CALR EOMES MPHOSPH8 TC2N CD47 PTPRC VPS13B APOBEC3G IL2RB SH2D1A STOM CD7 LPIN1 MIDN EXOC2 ATOSA SATB1 TAP2 MT-ND2 MBD5 GBP2 MTERF1 CYFIP2 BRAF KCNQ5 SBK1 KLRF1 GZMB IFI16 FBXL17 PIP4K2A RO60 KLRD1 PKN1 PILRB FCGR3A ZDHHC20 CCDC69 TOX SLC16A6 CNOT2 PDIA3 TBPL1 MSN TMX4 ESYT2 PACS1 IGF2R BTN3A3 CLASP1 FGD3 RNF126 FUS RNF144A RPL5 RGS3 PRR5L LPCAT1 SPOCK2 SPATA13 CORO1A PFN1 SEMA4D UBE2F TSPAN5 ADAM10 JAK3 ANXA6 GALNT3 CDK13 CASP8 RAC2 S1PR5 OFD1 SPAG1 NCAM1 ANKRD28 CTSW PRKCH MAPKAPK2 SASH3 GRK5 KLRC1 LBH GSAP EVA1C TTC39C ACAP1 PTK2B RNF125 CMC1 DYRK1A CRY1 CD160 IKZF3 SUCLG2 SOS1 ATF7IP RNF38 DDX50 IKZF1 SYTL3 DENND2D RASA2 RAB28 NCR1 CARD11 SH3KBP1 ZNF276 UBASH3B FYN GLS STK4 IRAK2 CSNK1G3 DHX36 OGT CYBA LLGL2 GFOD1 SFXN1 STK38 JAKMIP1 SENP7 TNRC6C NFATC2IP ZNF420 UCHL5 PLEK AKNA P2RY8 SUN2 NUCB2 NBEAL2 ARIH2 IKZF2 GMCL1 ARB2A KIF2A NGLY1
Column: 41467_2025_62964_MOESM10_ESM.xlsx-NK-gene

Paper: PMC12375038 (part 9 of 17)
